Paper: PMC5400704
Source: Rummagene, which extracts columns of genes from supplementary tables. Genes are given as human symbols even where the study used another organism, and not in the table's order.

Column: v1.xml-Table_2-Gene; v1.xml-Table_5-Gene
Genes (10): CXCL8, IFNG, IL10, IL2, IL4, IL6, MSR1, RNASEL, TLR4, TNF
